Paper: PMC12416139
Source: Rummagene, which extracts columns of genes from supplementary tables. Genes are given as human symbols even where the study used another organism, and not in the table's order.

Column: txaf115.nxml-Table_9-Unnamed_0; txaf115.nxml-Table_10-Unnamed_0
Genes (9): ALDH1A2, CXCL8, IL10, IL6, MMP2, MMP9, RBP1, SFTPD, SPDEF

Column: txaf115_suppl_supplementary_materials_1.docx-0-Supplementary_table_1_Primer_sequences
Genes (9): ALDH1A2, IL10, IL6, MMP2, MMP9, RBP1, RPS9, SFTPD, SPDEF
